Paper: PMC11893505
Source: Rummagene, which extracts columns of genes from supplementary tables. Genes are given as human symbols even where the study used another organism, and not in the table's order.

Column: fphar-16-1545913.nxml-TABLE_2-Genes
Genes (7): GAPDH, MAP3K5, MORC4, PDK2, PPARG, SP110, TERT

Column: DataSheet2.xlsx-Table_S2-Table_S2_The_474_differentially_expressed_genes_between_C2_and_C1_subtypes
Genes (314): ACTA2, ACTG2, ADAD2, ADAP2, AGMO, AKNAD1, ALOX5, ALOX5AP, ANO3, APOE, APOL1, ARHGAP25, ARHGAP4, ARHGAP9, ARHGDIB, ARL11, ARL4C, BATF, BBOX1, BORCS6, C1QA, C1QB, C1QC, C5orf46, C5orf58, CARD10, CARD11, CARD6, CASTOR1, CCDC3, CCDC71L, CCL2, CCL8, CD14, CD163, CD2, CD209, CD37, CD3D, CD3E, CD4, CD48, CD5, CD53, CD8A, CDCA7, CFI, CHDH, CLEC2L, CNN1, COCH, COL2A1, CORO1A, COX7B2, CSAG1, CSAG2, CSAG3, CSF1, CSF2RB, CT45A10, CT47B1, CTAG1A, CTAG1B, CTAG2, CTSV, CXCL2, CXCL3, CXCR3, CYTH4, DCAF4L1, DCAF8L2, DEF6, DENND1C, DOCK2, DOK2, DPYD, EBI3, EGFLAM, EMB, EZHIP, F2RL1, FAM133A, FCAR, FCER1G, FCGR1A, FCGR3A, FERMT3, FMO3, FMR1NB, FOLR2, FPR1, FTHL17, FUT7, GAB3, GABRA3, GABRG2, GAGE2A, GALNT14, GAS6, GASK1B, GGT1, GIMAP1, GIMAP8, GLB1L2, GLIPR2, GNA15, GNAT3, GNGT1, GPSM3, GPX1, GRID2, GRN, GTSF1, GYPC, H2BC3, HAVCR2, HCK, HCLS1, HCST, HGF, HK3, HMOX1, HOXD1, HUNK, IGFBP4, IGFBP7, IL10RA, IL17RB, IL2RA, IRF5, ITGA3, ITGAL, ITGAM, ITGB2, KBTBD11, KCNE5, KCNG3, LAG3, LAIR1, LCK, LCP2, LGALS1, LGALS9, LILRB1, LILRB2, LILRB3, LILRB4, LPAR3, LPAR5, LRRC25, LST1, LTB, LY86, LYL1, LYPD8, LYVE1, MAGEA1, MAGEA10, MAGEA11, MAGEA12, MAGEA2, MAGEA2B, MAGEA3, MAGEA4, MAGEA6, MAGEA9, MAGEA9B, MAGEB1, MAGEB10, MAGEB17, MAGEB2, MAGEB6, MAGEC1, MAGEC2, MARVELD3, MEIS3, MFNG, MKRN3, MMP19, MMP8, MPV17L, MPZ, MUC15, MVP, MYL9, MYO1F, MYOM2, NAA11, NAA38, NCF1, NCF4, NCKAP1L, NCR3, NEUROG2, NFAM1, NPC2, NRROS, NXT2, OR51E1, OR52E6, OSM, P2RY6, PAGE2, PAGE2B, PAGE5, PARP10, PARVG, PASD1, PCARE, PCDHGA3, PCED1B, PDCL2, PDE1A, PDE3A, PHLDA2, PIK3R5, PKIB, PLAU, PLCB2, PLEK, PLEKHF1, PLEKHO2, PNMA5, PODNL1, POSTN, POU2F2, PPM1E, PRAME, PRR7, PTAFR, PTPN6, PTPN7, PYCARD, RAB20, RASAL3, RASGRP4, RBM47, REEP1, REM1, RENBP, RETN, RNASE1, RNASE6, S100A9, S1PR4, SASH3, SCG2, SELL, SELPLG, SH3TC1, SHANK2, SIGLEC1, SIRPA, SIT1, SLC11A1, SLC15A3, SLC25A35, SLC30A8, SLC43A2, SLC8A3, SLCO2B1, SLCO6A1, SNAP91, SNX20, SPANXC, SPANXD, SPI1, SQOR, SSX1, SSX2, SSX2B, SSX3, SSX4, SSX5, STAB1, STRA8, TBXAS1, TES, TGIF2LX, TMC8, TMEM150B, TMEM179, TMPRSS11F, TMT1B, TNFRSF12A, TNFSF13B, TOX2, TP73, TRAPPC1, TRIM50, TRIM71, TRPM2, TRPV2, TTC9B, TUBA3C, TYMP, TYROBP, UBA7, UNC13D, VAMP8, VAV1, VCX, VCX2, VCX3A, VCX3B, VSIG4, VWF, WAS, XAGE1A, XAGE1B, XAGE3, XAGE5, ZNF716, ZNF831
